Paper: PMC3213037
Gene lists read by software from the paper's tables and supplementary files (Rummagene). Names were converted to human gene symbols, whatever the organism studied; row order is not kept.

Column: 1471-2407-11-451.nxml--Gene
Caption: 10 least permissive cell lines based on infectivity index (Table 2). This analysis identified **3**  List of genes down-regulated (on the top) and up-regulated (on the bottom) in cells more permissive to GLV-1h68 infectionCEP250THAP1SFRS2IPTMCO6ARMC8TRAPPC6BNSA2FAURBBP6UBE2V2VCPIP1EPHX3IFIH1DIP2AUBA6CYP2A7RAD17ANP32EMRPL28LOC284080TRIM52C21orf45SF4BAT2L2ZNF646LOC643763ZNF665TNFAIP8L2LRDDAKAP2ZNF451CAPN11SCXACNOZNF691SDAD1LOC284513ANKRD49TAF3GTF2H3GLYR1EFR3ALOC100131107ATXN7L2TDGLOC400406EDARXRGIL17REIBSPSOX30ERMAPDHRS7BCAMKK1LY6G5CKIAA1310KRTAP10-8OR5R1CACNA1FAKT2ZFYVE20MOCS1
Genes (67): ASF1A, GPRC5B, TMPRSS3, ZNF117, NDC80, POLR2A, CPM, TSKU, NEMP1, LRRCC1, LCP1, GDF15, FKBP5, FTH1, HOXB7, SFPQ, DNAH11, CLDN9, HNRNPA1, HSF1, NPAS2, UHRF1, BARD1, HNRNPDL, SRPK1, DUSP4, POLM, MSL2, TRMT5, FUOM, ACADM, ITGB5, CORO1A, AVPI1, IGSF3, KIF2A, CPSF6, ARHGAP4, CDCA7L, UGT2B28, FUBP1, POGLUT3, CENPK, NIPSNAP3A, HNRNPA2B1, NUCB2, ZNF91, TP53BP2, GABRA1, FBXO5, FAM111A, PYGB, ZBTB21, TSPYL4, PNN, BAZ1A, BAIAP2L1, HNRNPCL1, ABCB6, KIFC3, PRDM10, SIKE1, SYTL2, RIF1, MRAP2, CD9, RPSA2

Column: 1471-2407-11-451.nxml--Gene_1
Genes (66): OPN1MW2, RNF182, GUSB, ASAH1, PSMD8, NIPSNAP3B, H2AZ2, CBL, HOXA1, BMPR1B, PHLDA3, HMGN1, ZNF189, CRY1, C9orf40, N4BP2L2, GPI, GABBR1, PRDM13, RASSF1, OPA1, CCAR1, TMEM44, USP3, CCR2, RAD51AP1, B4GALT5, TIA1, ZRANB2, SRSF10, FYTTD1, ZNF33B, TSPAN3, EIF4B, TBP, SYAP1, CLK1, CASP3, ZFP90, SNORC, HILPDA, VWA5A, TIMM50, KDM7A, MDN1, MTFMT, PHIP, EXOSC8, CTDSPL2, KMT2A, PHF10, KIF11, APPL1, STAU2, REL, RNF113A, ENTPD6, NKTR, SMARCC1, LGI3, AGAP5, MRPS12, CNTRL, SREK1, PHF3, TMEM147

Column: 1471-2407-11-451.nxml--Gene_2
Genes (68): RAB11FIP1, KHDRBS1, USE1, TUBB, KANK2, ACADS, PTGES3, TMEM18, DNAH11, LMBRD2, ARHGAP19, ERMP1, PHLDA3, MSH3, NUP153, EMC10, DENND5B, RPS10, NSD2, GBA2, NIPBL, AGPAT2, MORN3, DEDD, DTD2, COX6A1, PCDH12, LARS2, OR1J1, RAF1, RBM15, MAGEB17, ART3, SORT1, MTA2, PGM2, PDSS1, TJAP1, GALNT17, KCTD4, BTAF1, ELF3, ANP32B, CHD7, LDB3, ELMOD3, FN1, TPPP, DBF4, ERICH1, RPS25, PHPT1, MCF2L, MOB3A, CRAMP1, CCDC27, FBXO4, ATF7IP, DMTF1, MRE11, PRKDC, RBMXL1, SGO1, SSU72, ACTR2, BCL11A, CDC40, DAXX

Column: 1471-2407-11-451.nxml--Gene_3
Genes (72): MRPS25, SRSF3, FAU, RPL10A, RIPOR3, NXF1, SDHAF2, ADGRF3, CCDC77, AGTR2, ANKHD1, MBTD1, PGPEP1, CASC3, HIF3A, CACNA1F, SAFB2, ANKRD62, ZNF493, DOK1, GPATCH2L, UGT2B15, NEDD9, MIS12, RPL19, FUBP1, HHEX, PRELID3A, XPO6, HLTF, POLR1H, PCSK7, GABPB1, GLT8D2, WFIKKN1, SMAD1, SLC38A1, PDE4C, BAZ1B, MICU3, SLC2A14, CNOT8, SCAF11, SLC6A8, FAN1, SYNM, RALA, TUT1, CCK, VSIG1, IL18R1, THYN1, POLR2F, AKT2, UBE4A, PPIL3, TRIM77, PTK2, GMEB1, PPWD1, PCNX4, RBSN, SSX3, DNAH8, FBXO33, PRP4K, MOCS1, HSF4, BIRC6, POLD3, C2CD5, BRAP

Column: 1471-2407-11-451.nxml--Gene_4
Genes (57): SCX, LY6G5C, ANP32E, TRAPPC6B, ATXN7L2, OR8U3, GTF2H3, ZNF451, TRIM52, VCPIP1, RBSN, CAPN11, RBBP6, SUGP1, SCAF11, SOX30, MOCS1, ANKRD49, GLYR1, TMCO6, CEP250, CAMKK1, ARMC8, RAD17, SDAD1, NSA2, EFR3A, KANSL3, EPHX3, MIS18A, BLOC1S4, DHRS7B, PIDD1, PRRC2C, CACNA1F, AKT2, IFIH1, UBA6, TIPE2, IL17RE, ZNF646, MRPL28, TDG, THAP1, ZNF665, KRTAP10-8, DIP2A, RXRG, ZNF691, TAF3, EDA, PALM2AKAP2, CYP2A7, UBE2V2, FAU, ERMAP, IBSP
